Paper: PMC2813941
Source: Rummagene, which extracts columns of genes from supplementary tables. Genes are given as human symbols even where the study used another organism, and not in the table's order.

Column: v1.xml-Table_1-Cytokine
Genes (7): CCL2 CCL8 CXCL10 IL10 IL34 IL6 TNF
